Paper: PMC3851488
Gene lists read by software from the paper's tables and supplementary files (Rummagene). Names were converted to human gene symbols, whatever the organism studied; row order is not kept.

Column: 1742-2094-10-122.nxml--Cytokine_chemokine
Caption: below limit of detection in all samples. EGF, FGF2, Fractalkine, GM-CSF, GRO, IL-1β, IL-2, IL-**3**  Number of patients with detectable preoperative CSF cytokine concentrationsEGFFGF-2FractalkineGM-CSFGROIL-1βIL-2IL-3IL-4IL-5IL-7IL-9IL-10IL-12p70IL-13IL-17MDCPDGF-AB/BBsIL-2RaTNF-αTNF-β
Genes (11): EGF, FGF2, IL10, IL13, IL17A, IL2, IL3, IL4, IL5, IL7, IL9
